Paper: PMC11782597 (part 3 of 4)
Source: Rummagene, which extracts columns of genes from supplementary tables. Genes are given as human symbols even where the study used another organism, and not in the table's order.

Column: 41598_2025_86222_MOESM1_ESM.xlsx-ST8-Unnamed_2
Genes (1615): A1BG, AAMDC, AARSD1, ABHD14B, ABO, ACAA1, ACADM, ACADSB, ACAN, ACE, ACHE, ACOT13, ACOX1, ACP1, ACP5, ACP6, ACRBP, ACTA2, ACVRL1, ACY1, ACY3, ACYP1, ADA, ADA2, ADAM12, ADAM15, ADAM23, ADAM8, ADAM9, ADAMTS13, ADAMTS15, ADAMTS16, ADAMTS4, ADAMTS8, ADAMTSL2, ADAMTSL4, ADAMTSL5, ADD1, ADGRB3, ADGRD1, ADGRE1, ADGRE2, ADGRE5, ADGRG1, ADH1B, ADH4, ADIPOQ, AFAP1, AFM, AFP, AGR2, AGRN, AGRP, AGT, AGXT, AHCY, AHNAK, AHNAK2, AHSG, AIF1L, AK2, AKR1B1, AKR1C4, AKR7L, AKT3, ALCAM, ALDH1A1, ALDH3A1, ALDH5A1, ALPP, AMBP, AMN, AMOTL2, AMPD3, AMY1A, AMY2A, AMY2B, ANG, ANGPT1, ANGPT2, ANGPTL1, ANGPTL4, ANGPTL7, ANKMY2, ANKRD54, ANPEP, ANXA11, ANXA2, ANXA3, ANXA5, AOC1, AOC3, AP1G2, APCS, APEX1, APOA1, APOA2, APOD, APOE, APOF, APOH, APOL1, APP, APRT, ARB2A, AREG, ARFIP1, ARG1, ARG2, ARHGAP25, ARHGAP45, ARHGEF10, ARHGEF5, ARL2BP, ARSA, ARSB, ART5, ASAH1, ASAH2, ASGR1, ASGR2, ASPN, ASPSCR1, ASRGL1, ATOX1, ATP5IF1, ATRAID, ATRN, ATXN10, ATXN3, AXL, B3GNT7, B4GALT1, B4GAT1, BACC1, BAG3, BAIAP2, BANK1, BCAN, BCAT1, BCHE, BCL2L15, BCR, BID, BIRC2, BLMH, BLNK, BLVRB, BMP10, BMP6, BMPER, BOC, BOLA1, BOLA2, BPIFB1, BPIFB2, BRSK2, BSG, BST1, BST2, BTC, BTD, C19orf12, C1QA, C1QL2, C1QTNF1, C1QTNF5, C1QTNF9, C1R, C1RL, C1S, C1orf116, C2CD2L, C2orf69, C3, C5, C7, C9, CA1, CA12, CA13, CA2, CA3, CA4, CA5A, CA6, CA9, CACNB3, CALB1, CALB2, CALCB, CALCOCO1, CALCOCO2, CAMKK1, CANT1, CAPG, CAPS, CARHSP1, CASP10, CASP3, CASP7, CASP8, CASP9, CAT, CBLIF, CBLN4, CBS, CC2D1A, CCDC134, CCDC50, CCDC80, CCER2, CCL11, CCL13, CCL14, CCL16, CCL17, CCL18, CCL19, CCL2, CCL20, CCL21, CCL22, CCL23, CCL24, CCL25, CCL26, CCL27, CCL3, CCL5, CCN1, CCN2, CCN3, CCN4, CCS, CD101, CD14, CD160, CD163, CD164, CD164L2, CD177, CD200, CD200R1, CD207, CD209, CD22, CD244, CD248, CD27, CD274, CD276, CD28, CD2AP, CD300A, CD300C, CD300E, CD300LF, CD300LG, CD302, CD34, CD36, CD38, CD4, CD40, CD46, CD48, CD5, CD55, CD58, CD59, CD5L, CD6, CD63, CD69, CD7, CD72, CD74, CD79B, CD80, CD83, CD84, CD86, CD8A, CDC27, CDCP1, CDH15, CDH2, CDH23, CDH3, CDH5, CDH6, CDHR1, CDKN1A, CDNF, CDON, CEACAM1, CEACAM16, CEACAM19, CEACAM20, CEACAM5, CEACAM6, CEACAM8, CELA2A, CELA3A, CELSR2, CEMIP2, CENPF, CEP112, CEP170, CEP20, CEP43, CERT1, CES1, CES2, CES3, CETN3, CFD, CFHR2, CFHR4, CFHR5, CFI, CGB3, CGREF1, CHAC2, CHAD, CHCHD10, CHCHD6, CHGA, CHGB, CHI3L1, CHIT1, CHL1, CHLSN, CHMP1A, CHMP6, CHRDL2, CILP, CIT, CKAP4, CKMT1A, CLC, CLEC10A, CLEC11A, CLEC12A, CLEC14A, CLEC1A, CLEC1B, CLEC3B, CLEC4A, CLEC4C, CLEC4D, CLEC4G, CLEC4M, CLEC5A, CLEC6A, CLEC7A, CLGN, CLIC5, CLIP2, CLPS, CLSTN2, CLSTN3, CLU, CLUL1, CMC1, CNDP1, CNPY4, CNTN1, CNTN2, CNTN3, CNTN4, CNTN5, CNTNAP2, COCH, COL15A1, COL18A1, COL1A1, COL24A1, COL28A1, COL2A1, COL3A1, COL4A1, COL5A1, COL6A3, COL9A1, COLEC12, COMMD1, COMP, COMT, CPA2, CPA4, CPB1, CPB2, CPE, CPM, CPOX, CPQ, CPVL, CPXM1, CR1, CR2, CRACR2A, CRADD, CREG1, CRELD2, CRHBP, CRIM1, CRIP2, CRIPTO, CRISP2, CRNN, CRTAC1, CRTAM, CRYBB1, CRYGD, CRYM, CRYZL1, CSF1, CSF1R, CSF2, CSF2RB, CSF3R, CSPG4, CST3, CST5, CST6, CST7, CTBS, CTRB1, CTRC, CTRL, CTSB, CTSC, CTSD, CTSE, CTSH, CTSO, CTSV, CTSZ, CWC15, CXADR, CXCL1, CXCL10, CXCL11, CXCL12, CXCL13, CXCL14, CXCL5, CXCL6, CXCL8, CXCL9, CYB5R2, CYTL1, DAPK2, DAPP1, DARS1, DBH, DBI, DBNL, DCBLD2, DCC, DCTPP1, DCXR, DDAH1, DDC, DDI2, DDT, DECR1, DEFB104A, DEFB4A, DFFA, DGCR6, DHRS4L2, DKK1, DKK3, DKK4, DKKL1, DLK1, DLL1, DMP1, DNAJA4, DNAJB6, DNAJC21, DNAJC6, DNER, DNM1, DNMBP, DNPEP, DNPH1, DOC2B, DOK2, DPEP1, DPEP2, DPP10, DPP4, DPP6, DPT, DPY30, DRAXIN, DSC2, DSCAM, DSG2, DSG3, DSG4, DTD1, DTX3, DTYMK, DUSP29, EBAG9, EBI3, ECE1, ECHDC3, ECHS1, ECI2, ECM1, EDAR, EDDM3B, EDN1, EFCAB14, EFEMP1, EFHD1, EFNA1, EFNA4, EGFL7, EGFLAM, EGFR, EGLN1, EHD3, EIF2AK2, EIF2AK3, EIF5, ELAC1, ELN, ELOA, ENAH, ENDOU, ENG, ENO3, ENPEP, ENPP2, ENPP5, ENPP6, ENPP7, ENSA, ENTPD5, ENTPD6, ENTR1, EPHA2, EPHA4, EPHB4, EPHB6, EPO, EPPK1, EPS8L2, ERBB2, ERBB3, ERBB4, ERC2, EREG, ERI1, ERMAP, ERN1, ESAM, ESM1, ESYT2, EVI5, EXTL1, EZR, F11, F11R, F12, F13B, F2, F2R, F3, F7, FABP1, FABP2, FABP3, FABP4, FABP5, FABP6, FABP9, FADD, FAM171B, FAM20A, FAM3D, FAP, FAS, FASLG, FBLN2, FBN2, FBP1, FCAMR, FCAR, FCER1A, FCER2, FCGR2A, FCGR2B, FCGR3B, FCN1, FCN2, FCRL1, FCRL2, FCRL3, FCRL6, FES, FETUB, FGA, FGF2, FGF21, FGF23, FGF5, FGFBP1, FGFBP2, FGFR2, FGFR4, FGL1, FGR, FHIT, FIS1, FKBP14, FKBP1B, FKBP4, FKBP5, FLRT2, FLT1, FLT3, FLT4, FN1, FNDC1, FOLH1, FOLR1, FOLR2, FOXJ3, FOXO1, FRZB, FSHB, FST, FSTL1, FSTL3, FTCD, FUCA1, FUOM, FURIN, FUT3, FUT8, FXYD5, GAL, GALNT10, GALNT2, GALNT3, GALNT5, GALNT7, GAS6, GASK1A, GATD3, GBP2, GC, GCLM, GCNT1, GDF15, GFAP, GFER, GFRA1, GFRA2, GFRAL, GGACT, GGCT, GGH, GGT1, GGT5, GHR, GHRL, GIMAP7, GIPC2, GIPC3, GIT1, GLB1, GLO1, GLRX5, GLT8D2, GM2A, GMFG, GMPR2, GNAS, GNPDA1, GOLGA3, GOLM2, GP1BA, GP1BB, GP2, GP5, GP6, GPA33, GPC1, GPC5, GPD1, GPHA2, GPIHBP1, GPNMB, GPR158, GPR15LG, GPR37, GPRC5C, GRAP2, GRHPR, GRIK2, GRK5, GRN, GRP, GSN, GSTA1, GSTA3, GSTM4, GSTP1, GSTT2B, GUCA2A, GUSB, GZMA, GZMH, HADH, HAGH, HAVCR2, HCLS1, HDDC2, HDGF, HEBP1, HEG1, HEXIM1, HGF, HGFAC, HIP1R, HJV, HMBS, HMCN2, HMOX1, HMOX2, HNMT, HPCAL1, HPGDS, HPSE, HRC, HRG, HS1BP3, HS3ST3B1, HS6ST1, HSBP1, HSD17B14, HSPA2, HSPG2, HYAL1, HYOU1, ICAM1, ICAM3, ICAM4, ICOSLG, IDI2, IDO1, IDUA, IFI30, IFIT3, IFNAR1, IFNGR1, IFNGR2, IFNLR1, IGDCC4, IGF1R, IGF2R, IGFBP2, IGFBP3, IGFBP7, IGFBPL1, IGHMBP2, IGSF21, IGSF3, IGSF8, IGSF9, IL10, IL10RA, IL10RB, IL12A, IL12B, IL12RB1, IL15RA, IL16, IL17C, IL17D, IL17RA, IL17RB, IL18, IL18BP, IL19, IL1R2, IL1RAP, IL1RN, IL20RA, IL22RA1, IL2RA, IL31RA, IL32, IL33, IL33R, IL34, IL36A, IL36G, IL4R, IL5RA, IL6R, IL6ST, IL7, IL7R, IMPA1, INHBB, INPP1, INSL4, INSL5, IPCEF1, IQGAP2, IRAK4, ISLR2, ISM1, IST1, ITGA11, ITGA6, ITGAM, ITGAV, ITGB2, ITGB5, ITGB6, ITGB7, ITGBL1, ITIH1, ITIH3, ITIH4, ITIH5, ITPA, ITPR1, JAM3, KAZALD1, KDR, KEL, KHK, KIAA0319, KIF1C, KIR2DL3, KIR2DS4, KIR3DL1, KIR3DL2, KIRREL2, KIT, KITLG, KLB, KLK1, KLK10, KLK11, KLK12, KLK13, KLK14, KLK15, KLK3, KLK4, KLK6, KLK7, KLK8, KLKB1, KLRB1, KLRD1, KLRF1, KRT19, KRT5, LACTB2, LAG3, LAIR1, LAIR2, LAMA4, LAMP1, LAMP3, LAYN, LBP, LCAT, LCP1, LECT2, LEPR, LGALS1, LGALS3BP, LGALS4, LGALS7, LGALS8, LGALS9, LGMN, LHB, LIFR, LILRA2, LILRA3, LILRA6, LILRB1, LILRB2, LILRB4, LILRB5, LONP1, LPA, LPCAT2, LPL, LPO, LRCH4, LRIG1, LRIG3, LRP11, LRPAP1, LRRC37A2, LRRN1, LRTM2, LSP1, LTA4H, LTBP2, LTBP3, LTBR, LUZP2, LXN, LY6D, LY75, LY9, LY96, LYAR, LYPD3, LYPD8, LYVE1, LYZL2, LZTFL1, M6PR, MAD1L1, MAMDC2, MAN1A2, MANF, MANSC4, MAP2, MAP2K1, MAP4K5, MAPK13, MAPK9, MAPKAPK2, MASP1, MATN2, MATN3, MAVS, MAX, MBL2, MCAM, MCEE, MCEMP1, MCFD2, MDGA1, MDH1, MECR, MEGF10, MEGF11, MEGF9, MELTF, MEP1A, MEP1B, MEPE, MERTK, METAP1D, MFAP4, MFAP5, MFGE8, MGLL, MGMT, MIA, MICALL2, MIF, MILR1, MINDY1, MINK1, MITD1, MME, MMP1, MMP10, MMP12, MMP7, MMP8, MMP9, MOCS2, MPHOSPH8, MPI, MPO, MRC1, MSLN, MSMB, MSR1, MSRA, MST1, MSTN, MTHFD2, MTHFSD, MTIF3, MTSS2, MTUS1, MUC13, MUC16, MUC2, MVK, MXRA8, MYDGF, MYOC, MYOM2, MYOM3, NAA80, NAAA, NADK, NAGA, NAGK, NAGPA, NAPRT, NBL1, NBN, NCAM1, NCAN, NCF2, NCR1, NCR3LG1, NCS1, NECTIN2, NECTIN4, NELL1, NELL2, NEO1, NFATC1, NFKB1, NFKBIE, NFU1, NHERF2, NHLRC3, NID1, NID2, NIT1, NME3, NMI, NMNAT1, NOMO1, NOS1, NOS2, NOTCH1, NOTCH2, NOTCH3, NPC2, NPL, NPPB, NPTX1, NPTX2, NPTXR, NRP1, NRP2, NRTN, NSFL1C, NT5C, NT5C3A, NT5E, NTF3, NTRK2, NTRK3, NUB1, NUCB2, NUDT16, NUDT2, NUDT5, NUMB, NXPH3, OBP2B, ODAM, OGA, OGFR, OGN, OLFM4, OLR1, OMG, OMP, OPLAH, OPTC, ORM1, OSCAR, OSM, OSMR, OTOA, OXT, P4HB, PACS2, PADI2, PADI4, PAEP, PAFAH2, PAG1, PALM, PALM2AKAP2, PAM, PAMR1, PAPPA, PARD3, PARK7, PARP1, PBLD, PCBD1, PCDH1, PCDH12, PCDH17, PCDH7, PCDH9, PCDHB15, PCOLCE, PCSK7, PCSK9, PDCD1LG2, PDCD5, PDCD6, PDE5A, PDGFA, PDGFC, PDGFRA, PDIA4, PDIA5, PDZD2, PDZK1, PEAR1, PECR, PENK, PEPD, PF4, PFKFB2, PGD, PGLYRP1, PGLYRP2, PGLYRP4, PHACTR2, PHYKPL, PI16, PI3, PIBF1, PIGR, PIK3AP1, PIK3IP1, PILRA, PILRB, PINLYP, PKD2, PKLR, PKN3, PLA2G10, PLA2G15, PLA2G1B, PLA2G2A, PLA2G7, PLAU, PLAUR, PLB1, PLCB2, PLEKHO1, PLIN1, PLIN3, PLSCR3, PLTP, PLXDC1, PLXDC2, PLXNA4, PLXNB2, PM20D1, PMM2, PMVK, PNLIPRP2, PODXL, POMC, PON1, PON2, PON3, PPBP, PPCDC, PPL, PPM1F, PPP1R14A, PPP1R14D, PPP2R5A, PRAP1, PRCP, PRDX1, PRDX3, PRDX5, PRDX6, PRELP, PRG2, PRG3, PRKAR2A, PRND, PROCR, PROK1, PROS1, PRR4, PRSS2, PRSS22, PRSS27, PRSS53, PRSS8, PRTFDC1, PRTG, PRTN3, PSAP, PSAPL1, PSCA, PSG1, PSMD9, PSME1, PSME2, PSMG3, PSRC1, PSTPIP2, PTGES2, PTGR1, PTH1R, PTK7, PTPRB, PTPRF, PTPRH, PTPRK, PTPRM, PTPRN2, PTPRR, PTPRS, PTPRZ1, PTRHD1, PTS, PTX3, PVALB, PVR, PXN, PYDC1, PYY, PZP, QPCT, QSOX1, RAB11FIP3, RAB44, RABEPK, RABGAP1L, RALB, RANBP1, RARRES1, RARRES2, RASSF2, RBKS, RBM17, RBP1, RBP2, RBPMS2, RECK, REEP4, REG1A, REG1B, REG3A, REG3G, REG4, RELT, REN, RET, RETN, RGMA, RGMB, RIGI, RILP, RILPL2, RLN2, RNASE1, RNASE10, RNASE4, RNASE6, RNASEH2A, RNASET2, RNF149, RNF43, ROBO1, ROBO2, ROBO4, ROR1, RPA2, RPE, RPL14, RRM2B, RSPO1, RSPO3, RTBDN, RTN4IP1, RTN4R, RWDD1, S100A11, S100A12, S100A13, S100A16, S100A4, SAA4, SAMD9L, SAT2, SAXO6, SCAMP3, SCARA5, SCARB2, SCARF1, SCARF2, SCG3, SCGB1A1, SCGB3A1, SCGB3A2, SCLY, SCN4B, SCRN1, SDC1, SDCCAG8, SDK2, SEC31A, SEL1L, SELE, SELENOP, SELL, SELP, SELPLG, SEMA4D, SEMA7A, SEPTIN8, SEPTIN9, SERPINA1, SERPINA12, SERPINA4, SERPINA5, SERPINA9, SERPINB1, SERPINB6, SERPINB8, SERPINC1, SERPIND1, SERPINE2, SERPINF1, SERPINF2, SERPING1, SERPINI1, SERPINI2, SESTD1, SETMAR, SEZ6L, SEZ6L2, SF3B4, SFRP1, SFRP4, SFTPA1, SFTPA2, SFTPD, SGSH, SH3BP1, SH3GLB2, SHBG, SHH, SHISA5, SHMT1, SHPK, SIAE, SIGLEC1, SIGLEC10, SIGLEC5, SIGLEC6, SIGLEC7, SIGLEC8, SIGLEC9, SIL1, SIRPA, SIRPB1, SIRT2, SLA2, SLAMF1, SLAMF6, SLAMF7, SLAMF8, SLC16A1, SLC27A4, SLC39A14, SLC39A5, SLC4A1, SLIT2, SLITRK1, SLMAP, SLURP1, SMAD3, SMOC1, SMOC2, SMPD1, SMPDL3A, SNAP25, SNAP29, SNCG, SNED1, SNX15, SNX18, SNX9, SOD2, SOD3, SORCS2, SORD, SORT1, SOST, SPAG1, SPARC, SPARCL1, SPESP1, SPINK1, SPINK2, SPINK4, SPINK5, SPINK8, SPINT1, SPINT2, SPOCK1, SPON1, SPON2, SPP1, SPRED2, SPRR3, SPRY2, SPTLC1, SSC4D, SSC5D, SSNA1, ST13, ST3GAL1, ST6GAL1, STAB2, STAT2, STC1, STK4, STX16, STX7, STX8, SUGP1, SULT1A1, SULT2A1, SUMF2, SUOX, SUSD1, SUSD2, SUSD4, SV2A, SWAP70, TACSTD2, TAFA5, TALDO1, TBC1D17, TBC1D23, TBCA, TBCC, TCL1A, TCN1, TCN2, TCOF1, TCTN3, TDP1, TDRKH, TEF, TEK, TEX101, TF, TFF1, TFF2, TFF3, TFPI, TFPI2, TFRC, TG, TGFA, TGFB1, TGFB2, TGFBI, TGFBR3, TGM2, TGOLN2, THBD, THBS2, THBS4, THOP1, THPO, THSD1, THTPA, THY1, TIE1, TIGAR, TIGIT, TIMD4, TIMM10, TIMP2, TIMP3, TIMP4, TINAGL1, TIPE2, TJAP1, TK1, TLR1, TLR3, TLR4, TMED8, TMEM25, TMPRSS11D, TMPRSS15, TMPRSS5, TNC, TNFAIP2, TNFAIP8, TNFRSF10A, TNFRSF10B, TNFRSF11A, TNFRSF12A, TNFRSF13B, TNFRSF14, TNFRSF19, TNFRSF1A, TNFRSF1B, TNFRSF21, TNFRSF6B, TNFRSF8, TNFRSF9, TNFSF10, TNFSF11, TNFSF12, TNFSF13, TNFSF13B, TNFSF14, TNFSF8, TOP2B, TOR1AIP1, TP53, TP53I3, TPK1, TPMT, TPP1, TPPP3, TPR, TPSD1, TRDMT1, TREH, TREM2, TREML2, TRIM21, TRIM25, TRIM5, TRIM58, TSC22D1, TSPAN1, TSPAN15, TSPAN8, TSPYL1, TST, TTF2, TTR, TXN, TXNDC15, TXNDC5, TXNDC9, TXNRD1, TYMP, TYRO3, UBAC1, UBE2L6, UBXN1, ULBP2, UMOD, UNC5D, UPB1, UROD, UROS, USP28, UXS1, VAMP5, VAMP8, VASH1, VASN, VAT1, VAV3, VCAM1, VEGFA, VEGFB, VEGFC, VIT, VMO1, VNN2, VSIG10, VSIG10L, VSIG2, VSNL1, VSTM1, VSTM2L, VTCN1, VTI1A, VWA1, VWC2L, VWF, WARS1, WASHC3, WFDC1, WFDC2, WFIKKN1, WFIKKN2, WIF1, WNT9A, WWP2, XCL1, XRCC4, YAP1, YES1, YOD1, ZBP1, ZFYVE19, ZP3

Column: 41598_2025_86222_MOESM1_ESM.xlsx-ST9-Unnamed_6
Genes (1615): A1BG, AAMDC, AARSD1, ABHD14B, ACAA1, ACADM, ACADSB, ACE, ACHE, ACOT13, ACOX1, ACP1, ACP5, ACP6, ACRBP, ACTA2, ACVRL1, ACY1, ACY3, ACYP1, ADA, ADA2, ADAM12, ADAM15, ADAM22, ADAM23, ADAM8, ADAM9, ADAMTS13, ADAMTS15, ADAMTS16, ADAMTS4, ADAMTS8, ADAMTSL2, ADAMTSL4, ADAMTSL5, ADD1, ADGRB3, ADGRD1, ADGRE1, ADGRE2, ADGRE5, ADGRG1, ADH1B, ADH4, ADIPOQ, ADM, AFAP1, AFP, AGR2, AGRN, AGRP, AGT, AGXT, AHCY, AHNAK, AHNAK2, AHSG, AK2, AKR1B1, AKR1C4, AKR7L, AKT3, ALCAM, ALDH3A1, ALDH5A1, ALPP, AMBP, AMIGO2, AMN, AMOTL2, AMPD3, AMY1A, AMY2A, AMY2B, ANG, ANGPT1, ANGPT2, ANGPTL1, ANGPTL4, ANGPTL7, ANKMY2, ANPEP, ANXA11, ANXA2, ANXA3, ANXA5, AOC1, AOC3, AP1G2, APBB1IP, APCS, APEX1, APOA1, APOA2, APOA4, APOBR, APOC1, APOD, APOE, APOF, APOH, APOL1, APP, APPL2, APRT, ARB2A, AREG, ARFIP1, ARG1, ARHGAP25, ARHGAP45, ARHGEF10, ARHGEF5, ARL2BP, ARSA, ARSB, ART5, ASAH1, ASAH2, ASGR1, ASGR2, ASPN, ASPSCR1, ASRGL1, ATP5IF1, ATRAID, ATRN, ATXN10, ATXN3, AXL, B3GNT7, B4GALT1, B4GAT1, BACC1, BAG3, BAIAP2, BANK1, BCAM, BCAN, BCAT1, BCHE, BCL2L15, BCR, BID, BIRC2, BLMH, BLNK, BLVRB, BMP10, BMP6, BMPER, BOC, BOLA1, BOLA2, BPIFA2, BPIFB1, BPIFB2, BRSK2, BSG, BST1, BST2, BTC, BTD, C1QA, C1QL2, C1QTNF1, C1QTNF5, C1QTNF9, C1R, C1RL, C1S, C1orf116, C2CD2L, C2orf69, C3, C5, C6orf58, C8B, C9, CA1, CA12, CA13, CA14, CA2, CA3, CA4, CA5A, CA6, CA9, CACNB3, CALB1, CALB2, CALCB, CALCOCO1, CALCOCO2, CAMKK1, CANT1, CAPG, CARHSP1, CASP3, CASP7, CASP8, CASP9, CAT, CBLN4, CC2D1A, CCDC134, CCDC50, CCDC80, CCER2, CCL13, CCL14, CCL16, CCL17, CCL18, CCL19, CCL2, CCL20, CCL21, CCL22, CCL23, CCL24, CCL25, CCL26, CCL27, CCL5, CCL7, CCL8, CCN1, CCN2, CCN3, CCN4, CCS, CD101, CD14, CD160, CD163, CD164, CD164L2, CD177, CD1C, CD200, CD200R1, CD207, CD209, CD22, CD226, CD244, CD248, CD27, CD274, CD276, CD28, CD300A, CD300C, CD300E, CD300LF, CD300LG, CD302, CD33, CD34, CD36, CD38, CD4, CD40, CD46, CD48, CD5, CD55, CD58, CD59, CD5L, CD6, CD63, CD69, CD7, CD70, CD72, CD74, CD79B, CD80, CD83, CD84, CD86, CD8A, CDA, CDC27, CDCP1, CDH15, CDH2, CDH23, CDH3, CDH5, CDH6, CDHR1, CDHR2, CDHR5, CDKN1A, CDNF, CDON, CEACAM1, CEACAM16, CEACAM19, CEACAM20, CEACAM5, CEACAM6, CEACAM8, CELA2A, CELA3A, CELSR2, CEP152, CEP170, CEP20, CEP43, CERT1, CES1, CES2, CES3, CETN3, CFD, CFH, CFHR2, CFHR5, CFI, CGREF1, CHAD, CHCHD10, CHCHD6, CHGA, CHGB, CHI3L1, CHIT1, CHL1, CHLSN, CHMP1A, CHMP6, CILP, CIT, CKAP4, CLC, CLEC10A, CLEC11A, CLEC12A, CLEC14A, CLEC1A, CLEC1B, CLEC3B, CLEC4A, CLEC4D, CLEC4G, CLEC4M, CLEC5A, CLEC6A, CLEC7A, CLGN, CLIC5, CLIP2, CLMP, CLPS, CLSTN2, CLSTN3, CLU, CLUL1, CMC1, CNDP1, CNPY4, CNTN1, CNTN3, CNTN4, CNTN5, CNTNAP2, COCH, COL15A1, COL18A1, COL1A1, COL24A1, COL2A1, COL4A1, COL5A1, COL9A1, COLEC12, COMMD1, COMP, COMT, COQ7, CPA1, CPA2, CPA4, CPB1, CPB2, CPE, CPM, CPOX, CPPED1, CPQ, CPVL, CPXM1, CPXM2, CR1, CR2, CRACR2A, CRADD, CREG1, CRELD1, CRELD2, CRH, CRHBP, CRIM1, CRIP2, CRISP2, CRISP3, CRNN, CRTAC1, CRTAM, CRYBB1, CRYGD, CRYM, CRYZL1, CSF1, CSF1R, CSF2, CSF2RB, CSF3R, CSPG4, CST1, CST3, CST5, CST6, CST7, CTBS, CTHRC1, CTRB1, CTRC, CTRL, CTSB, CTSC, CTSD, CTSE, CTSF, CTSL, CTSO, CTSV, CTSZ, CWC15, CXADR, CXCL1, CXCL10, CXCL11, CXCL13, CXCL14, CXCL16, CXCL17, CXCL5, CXCL6, CXCL8, CXCL9, CYB5R2, CYTL1, DAPK2, DAPP1, DARS1, DBH, DBI, DBNL, DCBLD2, DCC, DCTPP1, DCXR, DDAH1, DDC, DDI2, DDT, DECR1, DEFB104A, DEFB4A, DFFA, DHRS4L2, DKK1, DKK3, DKK4, DKKL1, DLK1, DLL1, DMP1, DNAJA4, DNAJB6, DNAJC21, DNAJC6, DNER, DNM1, DNMBP, DNPEP, DNPH1, DOC2B, DOK2, DPEP1, DPEP2, DPP10, DPP4, DPP6, DPT, DPY30, DRAXIN, DRC8, DSC2, DSCAM, DSG2, DSG3, DSG4, DTD1, DTX3, DTYMK, DUSP29, DYNLT1, EBAG9, ECHDC3, ECHS1, ECI2, ECM1, EDAR, EDDM3B, EDN1, EFCAB14, EFEMP1, EFNA1, EFNA4, EGFL7, EGFLAM, EGLN1, EHD3, EIF2AK2, EIF2AK3, EIF5, ELAC1, ELN, ELOA, ENAH, ENDOU, ENG, ENO1, ENO3, ENPEP, ENPP2, ENPP5, ENPP6, ENPP7, ENSA, ENTPD5, ENTPD6, EPHA1, EPHA2, EPHA4, EPHB4, EPHB6, EPO, EPPK1, EPS8L2, ERBB2, ERBB3, ERBB4, ERC2, EREG, ERI1, ERMAP, ERN1, ERP44, ESAM, ESM1, EVI5, EXTL1, F10, F11, F11R, F12, F13B, F2, F3, F7, FABP1, FABP2, FABP3, FABP4, FABP5, FABP6, FABP9, FADD, FAM171B, FAM20A, FAM3B, FAM3D, FAP, FAS, FASLG, FBLN2, FBN2, FBP1, FCAMR, FCAR, FCER1A, FCER2, FCGR2A, FCGR2B, FCN1, FCN2, FCRL1, FCRL2, FCRL3, FCRL6, FCRLB, FES, FETUB, FGA, FGF2, FGF21, FGF23, FGF5, FGFBP1, FGFBP2, FGFR2, FGFR4, FGL1, FGR, FHIT, FIS1, FKBP14, FKBP1B, FKBP4, FKBP5, FLRT2, FLT4, FN1, FNDC1, FOLH1, FOLR2, FOXJ3, FOXO1, FRZB, FSHB, FST, FSTL1, FSTL3, FTCD, FUCA1, FUOM, FURIN, FUT3, FUT8, GAL, GALNT10, GALNT2, GALNT3, GALNT5, GALNT7, GAS2, GAS6, GASK1A, GBP1, GBP2, GBP4, GC, GCHFR, GCLM, GCNT1, GDF15, GDNF, GFAP, GFER, GFRA1, GFRA2, GFRAL, GGCT, GGH, GGT1, GGT5, GHR, GHRL, GIMAP7, GIPC2, GIPC3, GIT1, GLB1, GLO1, GLRX, GLRX5, GLT8D2, GM2A, GMFG, GMPR, GMPR2, GNAS, GNLY, GNPDA1, GOLGA3, GOLM2, GP1BB, GP2, GP5, GP6, GPA33, GPC1, GPC5, GPHA2, GPIHBP1, GPNMB, GPR158, GPR15LG, GPR37, GPRC5C, GRAP2, GRHPR, GRIK2, GRK5, GRN, GRP, GSN, GSTA1, GSTA3, GSTP1, GSTT2B, GUCA2A, GUSB, GZMA, GZMH, HADH, HAGH, HAVCR1, HAVCR2, HBZ, HCLS1, HDGF, HEBP1, HEG1, HGF, HGFAC, HIP1R, HJV, HMBS, HMCN2, HMOX1, HNMT, HPGDS, HPSE, HRC, HRG, HS1BP3, HS3ST3B1, HS6ST1, HSBP1, HSD17B14, HSDL2, HSPA2, HSPG2, HYAL1, HYOU1, ICAM1, ICAM3, ICAM4, ICAM5, IDI2, IDO1, IDUA, IFI30, IFIT3, IFNAR1, IFNGR1, IFNGR2, IFNLR1, IGDCC4, IGF1R, IGF2R, IGFBP2, IGFBP3, IGFBP6, IGFBP7, IGFBPL1, IGHMBP2, IGSF21, IGSF3, IGSF8, IGSF9, IL10, IL10RA, IL10RB, IL12A, IL12B, IL12RB1, IL15RA, IL17C, IL17D, IL17RA, IL17RB, IL18, IL18BP, IL18R1, IL19, IL1R1, IL1R2, IL1RAP, IL1RN, IL22RA1, IL2RA, IL31RA, IL32, IL33, IL34, IL36A, IL36G, IL36R, IL4R, IL5RA, IL6R, IL6ST, IL7, IL7R, IMPA1, INHBB, INHBC, INPP1, INSL4, INSL5, IPCEF1, IQGAP2, IRAK4, ISLR2, ISM1, IST1, ITGA11, ITGA6, ITGAL, ITGAM, ITGAV, ITGB2, ITGB6, ITGB7, ITIH1, ITIH3, ITIH4, ITIH5, ITPA, JAM3, KAZALD1, KDR, KEL, KHK, KIAA0319, KIF1C, KIR2DL3, KIR2DS4, KIRREL2, KIT, KITLG, KLB, KLK1, KLK10, KLK11, KLK12, KLK13, KLK14, KLK15, KLK3, KLK4, KLK6, KLK7, KLK8, KLKB1, KLRD1, KLRF1, KRT19, KRT5, KYNU, LACTB2, LAG3, LAIR1, LAIR2, LAMA4, LAMB1, LAMP1, LAMP3, LAYN, LBP, LCAT, LCN15, LDLRAP1, LECT2, LEPR, LGALS1, LGALS3BP, LGALS4, LGALS7, LGALS8, LGALS9, LGMN, LHB, LIFR, LILRA2, LILRA3, LILRA6, LILRB1, LILRB2, LILRB5, LPA, LPCAT2, LPL, LPO, LRCH4, LRG1, LRIG1, LRIG3, LRP11, LRPAP1, LRRC37A2, LRRFIP1, LRRN1, LRTM2, LSP1, LTA4H, LTBP2, LTBP3, LTBR, LUZP2, LXN, LY6D, LY75, LY96, LYAR, LYPD8, LYSMD3, LYVE1, LYZL2, LZTFL1, M6PR, MAD1L1, MAMDC2, MAN1A2, MAN2B2, MANF, MANSC4, MAP2, MAP2K1, MAP4K5, MAPK13, MAPK9, MAPKAPK2, MARCO, MASP1, MATN2, MATN3, MAVS, MAX, MBL2, MCAM, MCEE, MCEMP1, MCFD2, MDGA1, MDH1, MECR, MEGF10, MEGF11, MEGF9, MELTF, MEP1A, MEP1B, MEPE, MERTK, MET, METAP1D, MFAP4, MFAP5, MFGE8, MGLL, MGMT, MIA, MIF, MILR1, MINDY1, MINK1, MITD1, MME, MMP1, MMP10, MMP12, MMP3, MMP7, MMP8, MMP9, MOCS2, MPHOSPH8, MPI, MPO, MSMB, MSR1, MSRA, MST1, MSTN, MTHFD2, MTHFSD, MTIF3, MTSS2, MTUS1, MUC13, MUC16, MUC2, MVK, MYDGF, MYOM2, MYOM3, NAA80, NAAA, NAGA, NAGK, NAGPA, NAPRT, NBL1, NBN, NCAM1, NCAN, NCF2, NCR1, NCS1, NECTIN2, NECTIN4, NELL1, NELL2, NEO1, NFATC1, NFKB1, NFKBIE, NFU1, NHERF1, NHERF2, NHLRC3, NID1, NID2, NIT1, NIT2, NME3, NMI, NMNAT1, NOMO1, NOS1, NOS2, NOTCH2, NPC2, NPL, NPPB, NPTX1, NPTXR, NPY, NRP1, NRP2, NRTN, NSFL1C, NT5C, NT5C3A, NT5E, NTF3, NTRK2, NTRK3, NUB1, NUCB2, NUDT16, NUDT2, NUDT5, NXPH3, OBP2B, OCLN, ODAM, OGA, OGFR, OGN, OLFM4, OMG, OMP, OPLAH, OPTC, OSCAR, OSM, OSMR, OTOA, OXT, P4HB, PACS2, PADI2, PADI4, PAEP, PAFAH2, PAG1, PALM, PALM2AKAP2, PAM, PAMR1, PAPPA, PARD3, PARK7, PARP1, PBLD, PCBD1, PCDH1, PCDH12, PCDH17, PCDH7, PCDH9, PCDHB15, PCOLCE, PCSK7, PCSK9, PDCD5, PDCD6, PDE5A, PDGFA, PDGFRA, PDGFRB, PDIA4, PDIA5, PDZD2, PDZK1, PEAR1, PECR, PENK, PEPD, PER3, PF4, PFKFB2, PGD, PGLYRP1, PGLYRP2, PGLYRP4, PHACTR2, PHYKPL, PI16, PI3, PIBF1, PIGR, PIK3AP1, PIK3IP1, PILRA, PILRB, PINLYP, PKD2, PKLR, PKN3, PLA2G15, PLA2G1B, PLA2G2A, PLA2G7, PLAT, PLAU, PLAUR, PLB1, PLCB2, PLEKHO1, PLG, PLIN3, PLSCR3, PLTP, PLXDC1, PLXDC2, PLXNA4, PLXNB2, PMM2, PNLIPRP2, PODXL, POMC, PON1, PON2, PON3, PPCDC, PPM1F, PPP1R14D, PPP2R5A, PRAP1, PRCP, PRDX1, PRDX3, PRDX5, PRDX6, PRELP, PRG2, PRG3, PRKAR2A, PRKG1, PRND, PROC, PROCR, PROK1, PROS1, PRR4, PRRT3, PRSS2, PRSS22, PRSS27, PRSS53, PRSS8, PRTFDC1, PRTG, PRTN3, PSAP, PSAPL1, PSCA, PSG1, PSMD9, PSME1, PSME2, PSMG3, PSRC1, PSTPIP2, PTGES2, PTH1R, PTK7, PTN, PTPRB, PTPRF, PTPRH, PTPRK, PTPRM, PTPRN2, PTPRR, PTPRS, PTPRZ1, PTS, PVALB, PVR, PXDNL, PXN, PYDC1, PYY, PZP, QPCT, QSOX1, RAB11FIP3, RAB44, RABEPK, RAD23B, RALB, RANBP1, RARRES1, RARRES2, RASSF2, RBKS, RBM17, RBP1, RBP2, RBP5, RBPMS2, RECK, REEP4, REG1A, REG1B, REG3A, REG3G, REG4, RELT, REN, RET, RETN, RGMA, RGMB, RHOC, RIGI, RILP, RILPL2, RLN2, RNASE1, RNASE10, RNASE3, RNASE4, RNASE6, RNASEH2A, RNASET2, RNF149, RNF43, ROBO1, ROBO2, ROBO4, ROR1, RPA2, RPE, RPL14, RRM2B, RSPO1, RSPO3, RTBDN, RTN4IP1, RTN4R, RWDD1, S100A11, S100A12, S100A13, S100A14, S100A16, S100A4, SAA4, SAMD9L, SAT2, SAXO6, SCAMP3, SCARA5, SCARB2, SCARF1, SCARF2, SCG3, SCGB1A1, SCGB3A1, SCGB3A2, SCLY, SCN4B, SCRN1, SDC1, SDC4, SDCCAG8, SDK2, SEC31A, SEL1L, SELE, SELENOP, SELL, SELP, SELPLG, SEMA4D, SEMA7A, SEPTIN8, SERPINA1, SERPINA11, SERPINA12, SERPINA3, SERPINA4, SERPINA5, SERPINA9, SERPINB1, SERPINB6, SERPINB8, SERPINB9, SERPINC1, SERPIND1, SERPINE1, SERPINE2, SERPINF1, SERPINF2, SERPING1, SERPINH1, SERPINI1, SERPINI2, SESTD1, SETMAR, SEZ6L, SEZ6L2, SF3B4, SFRP1, SFRP4, SFTPA1, SFTPA2, SFTPD, SGSH, SH3BP1, SH3GLB2, SHBG, SHH, SHISA5, SHMT1, SHPK, SIAE, SIGLEC10, SIGLEC5, SIGLEC6, SIGLEC7, SIGLEC8, SIGLEC9, SIL1, SIRPA, SIRPB1, SIRT2, SLA2, SLAMF1, SLAMF6, SLAMF7, SLAMF8, SLC16A1, SLC27A4, SLC39A5, SLC4A1, SLIT2, SLITRK1, SLITRK6, SLMAP, SLURP1, SMAD3, SMOC1, SMOC2, SMPD1, SMPDL3A, SNAP25, SNAP29, SNCG, SNED1, SNX15, SNX18, SNX2, SNX9, SOD1, SOD2, SOD3, SORCS2, SORD, SORT1, SOST, SPAG1, SPARCL1, SPESP1, SPINK1, SPINK2, SPINK4, SPINK5, SPINK6, SPINT1, SPINT2, SPINT3, SPOCK1, SPON1, SPON2, SPP1, SPRED2, SPRR3, SPRY2, SPTLC1, SSC4D, ST13, ST3GAL1, ST6GAL1, STAB2, STAT2, STC1, STK4, STX16, STX7, STX8, SUGP1, SULT1A1, SULT2A1, SUMF1, SUMF2, SUOX, SUSD1, SUSD2, SUSD4, SV2A, SWAP70, TACSTD2, TAFA5, TALDO1, TBC1D17, TBC1D23, TBCA, TBCC, TCL1A, TCN1, TCN2, TCOF1, TCTN3, TDP1, TDRKH, TEF, TEK, TEX101, TF, TFF1, TFF2, TFF3, TFPI, TFPI2, TFRC, TG, TGFA, TGFB1, TGFB2, TGFBI, TGM2, TGOLN2, THBD, THBS2, THBS4, THOP1, THPO, THSD1, THTPA, THY1, TIE1, TIGAR, TIGIT, TIMD4, TIMM10, TIMP2, TIMP3, TIMP4, TINAGL1, TIPE2, TJAP1, TK1, TLR1, TLR3, TLR4, TMED8, TMEM25, TMPRSS15, TMPRSS5, TNC, TNFAIP2, TNFAIP8, TNFRSF10B, TNFRSF12A, TNFRSF13B, TNFRSF14, TNFRSF19, TNFRSF1A, TNFRSF1B, TNFRSF21, TNFRSF6B, TNFRSF8, TNFSF10, TNFSF11, TNFSF12, TNFSF13, TNFSF13B, TNFSF14, TNR, TOP2B, TOR1AIP1, TP53, TP53I3, TPK1, TPMT, TPP1, TPPP3, TPR, TPSAB1, TRDMT1, TREH, TREM2, TREML2, TRIM21, TRIM25, TRIM5, TRIM58, TSC22D1, TSPAN1, TSPAN15, TSPAN8, TSPYL1, TST, TTF2, TTR, TWF2, TXNDC15, TXNDC5, TXNDC9, TXNRD1, TYMP, TYRO3, TYRP1, UBAC1, UBE2L6, ULBP2, UMOD, UPB1, UROD, UROS, USP28, USP8, UXS1, VAMP8, VASH1, VASN, VAT1, VAV3, VCAM1, VCAN, VCPKMT, VEGFA, VEGFB, VEGFC, VIT, VMO1, VNN2, VSIG10, VSIG10L, VSIG2, VSIR, VSNL1, VSTM1, VSTM2L, VTCN1, VTI1A, VWA1, VWC2, VWC2L, VWF, WARS1, WASF1, WASF3, WASHC3, WFDC1, WFDC12, WFDC2, WFIKKN1, WIF1, WNT9A, WWP2, XRCC4, YAP1, YES1, YOD1, ZBP1, ZBTB16, ZFYVE19
